Gene lists read by software from the paper's tables and supplementary files (Rummagene). Names were converted to human gene symbols, whatever the organism studied; row order is not kept.

Genes (152): ABHD14B, ACKR4, ACOT11, ACSL1, ACSL4, ACSM3, ACSS1, ADGRG5, ALDOB, ANKRD1, ANKS6, ANXA10, AOC1, AR, ARHGAP44, ATP6V0A4, AXIN2, BACE2, BCL11B, BCL2L14, BHLHA15, BMP2, C9orf152, CA2, CAPN6, CAPN8, CAV1, CCBE1, CDA, CDC25A, CDC50B, CHIC1, CHPT1, CKMT1A, CLDN18, CLEC11A, CNNM1, COLGALT2, CYP2E1, DEGS2, DUSP10, DUSP5, EDIL3, ENDOD1, ENTPD1, EREG, ESAM, F5, FBXL2, FGF9, FGFR3, FREM2, FRY, FSTL4, FUT1, FUT4, GALNT12, GALNT18, GATA3, GATA4, GP2, HAVCR2, HMGA2, HOMER2, HSD11B2, IFRD1, IHH, IKZF3, IL34, INHA, ITGB2, JAM2, KCNAB1, KLHDC7A, KRT7, LEMD1, LGALS1, LGR4, LIMK1, LRAT, LXN, MAP1LC3A, MAPT, MMD, MROH7, MUC5AC, MYOM1, NMNAT2, NOXA1, NPTX1, NUP210, NUP62CL, OBSL1, ONECUT3, OSBPL10, P4HTM, PADI2, PCK1, PDIA5, PGC, PKIG, PKP1, PLA2G2F, PLCH2, PLEKHD1, PMFBP1, PNLIPRP1, PPP1R16B, PTP4A3, RAB34, RAPGEFL1, RBMS1, REG1A, RGS20, RPP25, RUNDC3A, RUNX2, SDK1, SERPINA3, SHH, SLC26A6, SLC26A9, SLC40A1, SLC9A3, SLC9A4, SLCO2B1, SMIM24, SOD3, SP5, SULT1C2, SUSD2, SYTL1, TBC1D30, TESC, TFF1, TFF2, TIPARP, TMEM229B, TMPRSS11E, TNFRSF13C, TRIM31, TTC22, TTC39A, VCAN, VIM, VSIG10L, VSIG2, WNT7B, YWHAG, ZBTB7C, ZDHHC1, ZDHHC23
Column: 41467_2024_45097_MOESM6_ESM.xlsx-Supplement_table_3-Highly_expressed_genes_in_both_of_human_acinar-KPTS_and_mouse_acinar-tumor

Genes (902): ABCA1, ABCC6, ABHD14B, ABLIM2, ABLIM3, ACACB, ACBD4, ACCS, ACE, ACKR4, ACRBP, ACSL1, ACSM3, ACSS1, ACY3, ADAM10, ADAM12, ADAM8, ADAMTS10, ADAMTS16, ADAMTS9, ADCY2, ADGRG6, ADIRF, ADPRHL1, AFAP1, AFG1L, AGR2, AGT, AJUBA, AK4, AKAP12, AKAP6, AKR1C2, AKR1C3, AKR7A3, AKT3, ALDH1A1, ALDH1A3, ALDH1L1, ALDH5A1, ALDOB, ALKAL2, ALKBH7, AMIGO2, AMPD3, ANG, ANKH, ANKRD1, ANKRD13B, ANKRD33B, ANKRD37, ANO5, ANXA10, AOPEP, APBB1, APOBEC3C, AQP11, AQP3, AR, ARHGAP29, ARHGAP33, ARHGAP42, ARHGAP5, ARHGAP6, ARHGEF17, ARHGEF2, ARK2C, ARL14, ARPIN, ARRDC4, ARSJ, ASB2, ASPNAT, ASXL3, ATOSB, ATP2A3, AXL, AZGP1, B3GNT3, B3GNT8, BCAR3, BCL2L14, BEX4, BEX5, BFSP1, BHLHA15, BICC1, BLNK, BMP1, BMP8B, BMPR1B, BNC2, BNIP3, BRSK1, BST2, BTG2, C14orf93, C15orf62, C1QTNF1, C1QTNF5, C1orf21, C1orf53, C2CD4B, C5, C9orf152, CA12, CACNA1H, CADPS2, CALM2, CAMKK1, CAMSAP2, CAND2, CASP1, CAV1, CAV2, CAVIN1, CAVIN3, CAVIN4, CBARP, CC2D2A, CCDC106, CCDC180, CCDC80, CCDC9B, CCN1, CCND1, CCNE1, CCNE2, CCNI2, CD101, CD177, CD74, CDC7, CDCA7, CDCA7L, CDH2, CDH4, CDH6, CDK14, CDKN2B, CDKN2C, CDKN3, CDO1, CDON, CEBPA, CEBPD, CEL, CELA2A, CELA3A, CELA3B, CEP170, CFAP68, CFI, CFTR, CGAS, CHIC1, CHRM3, CHRNB2, CHST2, CHST3, CHST9, CIDEB, CLDN1, CLDN14, CLDN6, CLMP, CLPS, CLTRN, CMBL, CNN1, CNN3, COL13A1, COL16A1, COL1A1, COL22A1, COL4A1, COL4A2, COL7A1, COQ8A, CORO1C, CORO2B, CPA1, CPA2, CPB1, CPE, CPT2, CRACR2B, CRAT, CREB5, CRIM1, CRIP2, CSF1, CSRP2, CST3, CTF1, CTRB1, CTRB2, CTRC, CTTNBP2, CTXN1, CXCL17, CXCL6, CYB5R2, CYLD, CYP1B1, CYP2E1, CYRIA, DAB2, DAPK1, DBN1, DCBLD2, DCDC2, DCPS, DCXR, DDAH2, DDT, DDX52, DEF6, DENND1C, DERL3, DGKH, DHRS4, DHRS4L2, DKK3, DLG4, DMBT1, DMD, DNAAF9, DNER, DRAM1, DRC11, DST, DUSP14, DUSP23, DUSP4, DUSP5, DYNLT4, DYRK4, DZIP1, E2F5, EDN2, EEA1, EFEMP2, EID1, ELOVL2, EMP2, ENTPD3, ENTREP1, EPB41L4A, EPHB1, EPHB2, EPHB3, EPHX2, EPOP, ERICH2, ERP27, EVC, EVC2, F2RL1, FAHD2A, FAHD2B, FAM13A, FAM162A, FAM167A, FAM227A, FAM3B, FAT3, FAT4, FBP1, FBXL2, FBXL8, FCGBP, FES, FGF2, FHIT, FHL1, FJX1, FKBP11, FKBP5, FKBP7, FLNA, FLNC, FLRT2, FNDC4, FOXA3, FOXC1, FOXO3B, FRAT1, FRAT2, FRMD6, FRY, FSD1L, FSTL1, FSTL3, FSTL4, FUT1, FUT2, FXYD3, GADD45G, GARIN1A, GARIN5B, GAS6, GATA4, GATM, GDF11, GGT6, GJA1, GJB1, GJC1, GLIS2, GLP1R, GLS2, GNAI1, GNG11, GOLGA7B, GP2, GPR160, GPR176, GPR37, GPRC5B, GPSM1, GRK3, GRK4, GSDMB, GSTA4, GSTO2, GSTZ1, GUCY1A1, GUCY1A2, GYG2, GYPC, H2AC25, H2AJ, H2BC15, HAAO, HABP2, HADH, HAUS4, HCN4, HDAC7, HDAC9, HDDC3, HDGFL3, HDX, HEG1, HFE, HGD, HIF1A, HIGD2A, HIP1, HLA-DPA1, HLA-DPB1, HMGA2, HMOX1, HNF1A, HOGA1, HOMER3, HS3ST2, HSD17B8, HSF4, HSPB8, HUNK, ID4, IER5L, IFITM2, IFT27, IGF2, IGFBP2, IGFBP6, IGSF3, IL11, IL17RD, IL18R1, IL1A, IL1R1, IL20RA, IL33R, IL34, IL36R, IL4I1, IL6, IMPA2, IMPDH1, ING2, INSR, IQCJ-SCHIP1, IQGAP2, IRF8, ITGA2, ITGA5, ITGAM, ITGB1, ITGB6, ITGB8, JCAD, KALRN, KATNAL1, KBTBD12, KCND2, KCNE3, KCNJ15, KCNJ5, KCNQ4, KCTD12, KCTD15, KDELR3, KHDC1, KIAA1671, KIF26B, KIF3C, KIRREL1, KLHDC9, KLHL5, KLK1, KRABD3, KRT23, KRT5, KRT7, KRT80, KRT81, KRTAP2-3, LACTB2, LAMA2, LAMC1, LAMC2, LAYN, LBH, LCP1, LDHD, LDLRAD3, LDLRAD4, LETMD1, LHPP, LIN7B, LOX, LRIG1, LRP1B, LRRC49, LRRC75A, LRRN4, LTBP2, LYZ, MACF1, MACROD1, MAJIN, MAK, MAL2, MALL, MANEAL, MAP3K6, MAP4K5, MAP7D1, MAP9, MAPKBP1, MAPT, MARK1, MARVELD1, MAST4, MATN2, MB21D2, MCAM, MCC, MDP1, MECOM, MEIS1, MEIS2, METTL27, MEX3A, MFRP, MGST2, MICAL2, MID1, MID1IP1, MINDY2, MLLT11, MLLT3, MMD, MMP11, MMP24, MN1, MOB1B, MPP7, MPPE1, MR1, MSRB3, MT1G, MT1X, MTCL1, MTCL2, MUC1, MUC16, MXRA5, MXRA7, MYB, MYBL2, MYL9, MYO1B, MYO1E, MYOM1, MZT2A, MZT2B, NACAD, NANOS1, NAT14, NAV1, NAV2, NAV3, NBEA, NBPF14, NCAM1, NCF2, NCS1, NDRG4, NEFM, NEK1, NETO1, NHERF2, NLGN4Y, NOCT, NOP53, NOTCH2, NPPB, NPTX2, NQO1, NR2F1, NRP1, NRSN2, NRXN3, NSMCE4A, NSUN7, NUAK2, NUDT4, NUDT7, NUDT8, NYAP1, OAF, ODC1, OLFM4, ONECUT2, ORAI2, OTUB2, OXTR, P4HB, PADI2, PAIP2B, PAK1, PALM, PALM2AKAP2, PAPLN, PAQR4, PARP16, PBX3, PCBD1, PCSK6, PCSK9, PDE10A, PDE1C, PDE3B, PDE4D, PDE8B, PDGFC, PDGFD, PDIA2, PDK2, PDLIM3, PDP1, PDZD2, PEX11A, PEX7, PGC, PGGHG, PGM1, PHLDB2, PHYHIPL, PI3, PICALM, PIGZ, PIK3C2B, PINLYP, PIP5K1B, PKD2, PKP1, PLA2G1B, PLA2G4C, PLAAT5, PLAGL1, PLAT, PLAU, PLAUR, PLB1, PLBD1, PLEKHA2, PLEKHF1, PLEKHG2, PLEKHG5, PLIN5, PLS3, PLXDC2, PLXNB3, PNLIP, PNLIPRP1, PNMA1, PON3, POU2AF3, PPARGC1B, PPFIA3, PPFIA4, PPFIBP2, PPP1R36, PRADC1, PRDM1, PRICKLE2, PRKAR2B, PRNP, PROSER2, PRR15, PRR15L, PRR36, PRXL2A, PSG4, PSMG4, PTGFR, PTK6, PTP4A3, PTPN14, PTPN18, PTPRD, PTPRG, PTPRH, PTPRM, PTX3, PUS7L, QRICH2, RAB26, RAB36, RAB42, RALA, RAP1GAP, RARB, RARRES2, RASGEF1A, RASGRP1, RASIP1, RASSF2, RASSF4, RASSF6, RASSF8, RBBP8NL, RBM38, RBMS3, RCN2, RCN3, RECK, RECQL4, REEP1, REG1A, REG1B, REG4, RETREG1, REX1BD, RGL1, RGS14, RGS16, RGS17, RNASE1, RNASE4, RNASET2, RND3, RNF125, RNF182, RNF19A, RPL10A, RPL12, RPL13, RPL18, RPL18A, RPL31, RPL35A, RPL36, RPL36A, RPS15, RPS15A, RPS17, RPS2, RPS20, RPS24, RPS27, RPS6, RPS8, RRAD, RRBP1, RTL5, RTN2, SACK1G, SALL2, SALL4, SAMD4A, SAMD5, SAMD9, SCD, SCHIP1, SDK1, SEC16B, SEMA7A, SERPINA3, SERPINA4, SERPINA6, SERPINB1, SERPING1, SGMS2, SHC4, SHISA2, SHISA9, SIM1, SIPA1L2, SIX2, SKAP1, SLC13A3, SLC22A23, SLC25A43, SLC25A6, SLC26A1, SLC26A6, SLC34A2, SLC38A1, SLC40A1, SLC49A3, SLC4A7, SLC6A8, SLC7A5, SLC7A6, SLCO2B1, SMAD3, SMARCA1, SMCO4, SMIM10L2A, SMIM19, SMIM20, SNCAIP, SNTA1, SNTB1, SNX22, SOAT1, SOCS4, SPAG1, SPAG4, SPART, SPHK1, SPINK1, SPOCD1, SPP1, SPRED1, SPRED3, SPRR2D, SPRY1, SPTBN5, SSH1, STARD13, STARD5, STARD9, STAT4, STEAP4, STK17A, STK32B, STN1, STOX1, STX2, STXBP6, SUGCT, SVEP1, SVIL, SYCP2, SYDE1, SYNE1, SYNJ2, SYNPO, SYT9, SYTL1, TACC1, TANC2, TBC1D30, TBXAS1, TCEA3, TCF19, TCF7, TEAD1, TENT5C, TESK2, TFAP4, TFPI2, TGFB1I1, TGFB2, THSD4, THSD7A, TIAM1, TIAM2, TIMP2, TK1, TLE2, TLL1, TLNRD1, TM4SF18, TM4SF4, TMCC3, TMED3, TMEFF1, TMEM106C, TMEM158, TMEM163, TMEM169, TMEM176B, TMEM256, TMEM52, TMEM74B, TMEM97, TMPRSS11E, TMT1A, TMT1B, TNFRSF11B, TNFRSF19, TNFRSF25, TNFSF15, TOX2, TP53INP2, TRAF1, TRIM31, TRIM7, TRIO, TRO, TRPC1, TRPV2, TRPV3, TRPV4, TRPV6, TSKU, TSPAN2, TSTD1, TTC22, TTC39B, TUBA1A, TXK, UBA6, UCN2, UGCG, UGT8, ULBP3, UNC13D, UNC5CL, UPK1B, VANGL2, VASN, VAV1, VAV3, VGLL3, VNN2, VPS18, WASF1, WFDC2, WNK3, WNT7A, WNT7B, WWC2, XK, ZBTB20, ZC3H12C, ZFP28, ZFP30, ZFP82, ZIK1, ZNF134, ZNF135, ZNF154, ZNF177, ZNF185, ZNF229, ZNF256, ZNF286A, ZNF365, ZNF382, ZNF417, ZNF418, ZNF462, ZNF469, ZNF471, ZNF532, ZNF549, ZNF559-ZNF177, ZNF582, ZNF583, ZNF606, ZNF667, ZNF671, ZNF699, ZNF772, ZNF776, ZNF793, ZNF829, ZNF837, ZNF844, ZNF850, ZSWIM5
Column: 41467_2024_45097_MOESM7_ESM.xlsx-Supplement_Table_4-Highly_expressed_genes_in_both_of_fresh_acinar_and_acinar-KPTS_cells

Genes (125): ACSL5, ACTL8, ADAM19, AHNAK2, ALDH3B2, ANKRD1, ANXA2R, AP1S2, ARAP3, AREG, BST1, C1QL1, C8orf88, CACNG4, CACNG6, CALHM2, CCDC190, CD109, CD22, CDC25C, CDKN2A, CELSR1, CFD, CILP2, CLMB, CORO1A, CST6, CSTB, DCBLD2, DGKB, DKK1, DMBX1, DPYSL3, DSC3, EPHA4, EREG, FABP6, FAM3D, FIBCD1, FNDC11, FOXD1, FOXE1, GDPD3, GJC1, GLI2, GREB1L, GSDMA, GSDMC, HAS2, HHIP, HMSD, HOXB2, HOXB3, HOXB4, HOXB5, HOXB6, HOXB7, HPGD, HRCT1, HSD11B1, ICAM2, IL10, INA, ITGA1, ITGB2, KCNQ5, KLF12, KRT6A, KRT79, LCK, LGR6, LRAT, LRRC26, LYL1, LYPD3, MILR1, MRC2, MYLK, NOXO1, NPFFR1, NPW, NRGN, NT5E, NTSR1, OSR2, PHACTR3, PITX1, PLCH2, PRPH, PSCA, PSORS1C2, PTTG1, PYGL, RASGRF2, RLBP1, S100A2, S100A4, S100A5, SACK1A, SDC3, SDR16C5, SEMA3A, SFRP1, SIX1, SKAP1, SLC13A5, SLC14A1, SLC16A3, SLC8A1, SNCG, ST8SIA4, ST8SIA6, SULT2B1, SUSD2, SYT12, TBX15, TDRD5, TFAP2A, TNFRSF6B, TPRG1, UBE2C, VCAN, WNT10A, WSCD1, ZBED2
Column: 41467_2024_45097_MOESM9_ESM.xlsx-Supplementary_table_6-Unnamed_1

Genes (618): ABCB1, ABCB4, ABCG2, ABLIM3, ACOT7, ACP7, ADAM12, ADAM19, ADAM22, ADAM28, ADAM8, ADAMTS12, ADAMTS14, ADAMTS15, ADAMTS16, ADAMTS5, ADAMTS7, ADAMTSL1, ADGRB2, ADGRF1, ADGRF4, ADGRL3, ADGRL4, ADRA1B, AFAP1L1, AFF3, AHNAK2, AK5, AKAP5, ALOX15B, ALPK2, AMZ1, ANK2, ANKRD1, ANKRD34B, ANOS1, ANTXR1, ANTXR2, ANXA8, ANXA8L1, AP1S2, APCDD1L, ARAP3, AREG, ARHGAP29, ARL14EPL, ARL9, ARMC3, ASB9, ATP10A, ATP6V0D2, AXL, B4GALNT2, BASP1, BCHE, BDNF, BEND6, BIRC7, BMP1, BMP3, BMPER, BNC1, BST1, C15orf62, C3AR1, C5orf46, C6orf15, C8orf88, CABCOCO1, CABP7, CACNA2D1, CACNG4, CACNG6, CALB1, CALD1, CALHM2, CALHM5, CAMK2B, CAMK4, CAP2, CATSPER1, CCBE1, CCDC136, CCDC190, CCDC9B, CCNA1, CD109, CD38, CDA, CDH2, CDH5, CDK15, CDKN2A, CDON, CELF2, CELSR1, CERS1, CFAP54, CFH, CFHR3, CGB5, CGB7, CGB8, CHN1, CHRNA1, CLDN11, CLDN6, CLIC5, CLIP3, CLMB, CMKLR2, CMTM3, CNIH3, CNN1, CNTN5, CNTNAP1, CNTNAP2, CNTNAP3, CNTNAP3B, COL12A1, COL13A1, COL1A1, COL21A1, COL4A1, COL4A2, COL4A6, COL5A1, COL5A2, COL8A1, COL9A2, COLEC12, CORO1A, COX6B2, CPA6, CPED1, CPNE7, CRIP2, CSRNP3, CSRP2, CST1, CST2, CST4, CST6, CTHRC1, CTXN1, CYGB, CYP24A1, CYP27C1, CYTH4, DAPP1, DCBLD1, DCBLD2, DCLK1, DDIT4L, DENND2A, DGKI, DIRAS3, DKK1, DKK2, DLL3, DMRT2, DNM1, DOCK2, DPF1, DPF3, DPY19L2, DPYSL3, DSC3, DSCAM, DYSF, E2F7, EDIL3, EDN2, EFEMP1, EFNB3, ELOVL4, EPGN, EPHA4, EREG, EVI2B, EYA1, F2R, FAM131B, FAM171A2, FAXC, FBLN1, FBLN2, FBN1, FBN2, FEZ1, FGF1, FGF19, FGF5, FHOD3, FILIP1, FKBP10, FLI1, FLNC, FMNL1, FN1, FOXD1, FOXE1, FOXL2NB, FPR1, FSD1, FSIP2, GAL3ST4, GASK1B, GATA3, GBGT1, GBP6, GDF1, GDF5, GFPT2, GJC1, GLI2, GLIPR1, GLIPR2, GLP2R, GLT8D2, GNB4, GNG2, GPC6, GPR137C, GPR161, GPR162, GPR173, GPR68, GPR87, GRAP, GREM1, GSDMC, H2BW2, HACD4, HAPLN1, HAS2, HECW2, HES2, HES7, HHIP, HMCN1, HMCN2, HMGA2, HMSD, HOXB2, HOXB3, HOXB4, HOXB5, HOXB6, HOXB7, HOXB8, HOXB9, HRH1, HS3ST2, HS3ST3A1, HSD11B1, HTR1D, HTR1F, HTR7, HVCN1, HYAL3, IFIT1, IFNE, IGDCC4, IGF2BP3, IGFBP4, IGFL1, IGSF10, IL17RD, IL1RAPL1, IL31RA, IL33R, IL40, INA, INHBA, INPP4B, INSYN2B, ISL2, ITGA1, ITGA11, ITGA4, ITGB8, ITGBL1, JAKMIP2, JAM2, KCNAB1, KCNF1, KCNIP4, KCNQ5, KCNT2, KCTD4, KIAA0408, KIAA1755, KIF3C, KIF5A, KIF5C, KISS1, KLF12, KLHL4, KLRC2, KRT17, KRT34, KRT5, KRT6A, KRT75, KRT81, KRT83, KRT85, KRTAP2-3, KYNU, LAT2, LCK, LGALS1, LGI3, LHB, LIMS2, LOC728392, LOXL2, LPXN, LRFN4, LRRC17, LRRC34, LRRC4, LRRN1, LRRN3, LRRN4, LTBP1, LTBP2, LTBP3, LUM, LUZP2, LY6K, LYL1, MAMDC2, MAP1A, MAP1B, MAP3K12, MARVELD1, MATN3, MDK, MEF2C, MEGF10, MELTF, MEX3A, MEX3B, MFAP2, MGAT5B, MILR1, MLLT11, MME, MMP1, MMP11, MMP13, MMP14, MMP16, MMP2, MMP24, MOXD1, MPDZ, MPP4, MRC2, MSH4, MTCL3, MTMR7, MUC4, MXRA8, MYL7, MYL9, MYLK, NABP1, NACAD, NAT14, NCAM1, NCF2, NCKAP5, NDST3, NEGR1, NES, NEURL1B, NGFR, NHERF2, NHLRC4, NHS, NKAIN4, NLGN1, NLRP1, NLRP10, NOG, NOX1, NOX3, NPAS3, NPFFR2, NPTX1, NR2F2, NREP, NRG1, NRK, NRP2, NT5DC2, NT5E, NTM, NTNG1, NXPH2, ODAD2, ODAPH, OLAH, OLFML2A, OLFML2B, P2RX5, PADI3, PAEP, PALLD, PALM2AKAP2, PAPPA, PCDH18, PDCD1LG2, PDGFB, PDZD2, PHACTR3, PHYHIP, PI16, PIANP, PIEZO2, PIK3CG, PITX1, PKIA, PKIB, PKP1, PLA2G7, PLAG1, PLAT, PLAU, PLCH2, PLCXD3, PLEKHG5, PLPP4, PLPPR3, PLS3, PNPLA5, PODXL, POPDC1, POPDC3, PPFIA2, PPM1E, PRDM8, PRICKLE1, PRKACB, PRRG1, PRRT2, PRRX2, PTGES, PTGIS, PTHLH, PTN, PTPRE, PTPRS, PXDN, RAB33A, RAB34, RAB42, RAC2, RARB, RARRES1, RASGRF1, RASGRF2, RBM24, RCAN2, RFTN1, RGS20, RGS4, RGS7, RHOJ, RIN3, ROBO1, ROBO2, RUNX2, S100A2, S1PR3, SACK1A, SALL2, SAMD3, SAMD9, SAMD9L, SCEL, SCN2A, SCN5A, SCN9A, SCUBE3, SELPLG, SEMA3A, SEMA3C, SEMA3D, SEMA7A, SERPINB2, SERPIND1, SERPINE1, SERPINH1, SFRP1, SH2D1B, SHROOM4, SIM2, SLC10A4, SLC13A5, SLC14A1, SLC18A2, SLC38A4, SLC4A11, SLC6A15, SLC8A1, SNCG, SOX17, SP140, SPAG6, SPARC, SPOCD1, SPOCK1, SPOCK2, SPOCK3, SPON1, SPON2, SRPX, SSC4D, ST6GAL2, ST6GALNAC5, ST8SIA4, STAC, STARD9, STC2, STMN1, STON1, STON1-GTF2A1L, STON2, STRA6, SULT2B1, SUSD5, SV2A, SVEP1, SYNC, SYNGR3, SYNPO2, SYT1, SYT11, SYT12, SYT14, TAGLN, TAGLN3, TBC1D19, TENM2, TENM3, TFAP2A, TGFB1I1, TGFB2, TGFBI, TH, THBD, THBS1, THBS2, THSD1, TIAM2, TIMP2, TLR4, TM4SF19, TM6SF1, TMCC2, TMEFF1, TMEM156, TMEM169, TMEM200A, TMEM233, TMEM255A, TMEM35A, TMEM40, TMEM44, TMEM59L, TMEM71, TMPRSS11E, TNC, TNFRSF11B, TNFRSF25, TNNT1, TRANK1, TRIM46, TRIML2, TRPM8, TSLP, TSPAN2, TUBA1A, TUBB2B, TUBB3, TUBB4A, TWIST2, UCHL1, UNC13D, UNC5C, UPK1B, VASH2, VAT1L, VCAN, VEGFC, VGLL3, VIP, VIPR1, VWDE, WNT10A, WNT6, WNT7A, WNT7B, XIRP2, ZBED2, ZCCHC18, ZEB2, ZFHX4, ZFP42, ZNF185, ZNF365, ZNF532, ZNF560, ZPLD1
Column: 41467_2024_45097_MOESM9_ESM.xlsx-Supplementary_table_6-Unnamed_4

Paper: PMC10821902 (part 1 of 2)
